Paper: PMC12426407
Gene lists read by software from the paper's tables and supplementary files (Rummagene). Names were converted to human gene symbols, whatever the organism studied; row order is not kept.

Column: fmolb-12-1607103.nxml-TABLE_2-Node_1
Genes (6): CASP8, CASP9, TP53, BCL2, VCAM1, RXRA

Column: fmolb-12-1607103.nxml-TABLE_2-Node_2
Genes (9): MDM2, CASP3, BCL2L1, HIF1A, BAX, CDKN1A, ICAM1, PPARG, BCL2
